Paper: PMC8170323
Source: Rummagene, which extracts columns of genes from supplementary tables. Genes are given as human symbols even where the study used another organism, and not in the table's order.

Column: Table_6.xlsx-表达量分析表-Gene_id
Caption: in interferon-gamma-mediated signaling pathway, type I interferon signaling pathway, and inflammatory response (Figure 3B, **Supplementary Table 6**)  Click here for additional data file
Genes (1393): CD40 STING1 DENND2D IRF7 CEBPD SRL CNDP2 TRUB1 IFNAR2 TRAF2 ARHGAP28 TMEM63B PTAFR CABLES1 JMJD1C APOL1 KLRD1 ZFP30 FZR1 ZKSCAN7 ZNF30 FAM161A PANX1 RFK ZNF816 AK4 ZNF300 TRIM21 NRK DTNBP1 ZNF248 LIMD2 TMEM158 GPSM2 CLEC1A ETV7 POLR3B RAB30 ARID5B RBM4 CCNJL RGS2 USP51 FAM169A KCTD1 BICD1 TNIP3 NNMT BACH2 SCD5 INPP1 ROR1 SLC2A6 CXCL5 PCDHAC2 ZFYVE26 TNFRSF21 TNFSF15 CEP120 KDSR SBNO2 PDE3A TRAM1L1 IRF1 WWTR1 PTER ATM BARD1 OSBPL7 SLC12A7 ICAM1 TNFAIP8 EEF1A2 MTIF2 PDGFD NEURL3 FAT1 ZNF766 SH3D19 MEX3A RDH10 ARV1 TMBIM1 MED15 MLH3 ZGRF1 SIDT2 CTNNAL1 ZBTB17 RPS10-NUDT3 IRF5 EPM2AIP1 BCL6 KBTBD7 CEBPB LAP3 SNRK MAP3K8 TCHH ZNF552 ZC3H12A CALHM5 SHB ZNF589 KDR NFKB1 RNF141 UBE2Z F2RL2 TRIM59 LGALS9 TMEM154 DSN1 TNFRSF25 CHST6 MRTFA ZMAT1 C1QL4 RRM1 HEATR5B RAB27A SHROOM2 SYNE3 TRAF3IP2 HSPB8 NADK2 HLA-F KITLG ARHGAP6 SPAG6 CFAP44 EHHADH RELL1 BIVM-ERCC5 TRAF4 FJX1 XRCC2 TMCC2 TIMP1 SKP2 NRSN2 CCN2 PGF CDCA7 KRT80 GTPBP10 HOXA11 ZNF93 MYZAP AP1AR WASF3 MIIP IGFBP1 RALGDS SCYL3 IFT88 APBA3 FIGNL2 FSTL4 ZNF641 LBR CH25H GMPPB ADAMTSL1 DACT1 USHBP1 HTR1B L3MBTL3 GBP2 CRYZ RUNX3 RASSF1 CENPI SOX4 LYVE1 CD74 CCL2 CDC42EP2 VAMP5 ZC3H7B MARCHF4 CAMK1G SLC4A7 ACVR1B TCAF2 JAG1 AMIGO1 TM4SF18 RMI1 THSD1 ADAT3 TSHZ1 ZNF507 CTDSPL SMAD1 ADAMTS6 APOBEC3G NSD1 SERPING1 ZNF75D ZGPAT C1S PSMB8 BCL3 RAB11FIP1 IL10RA RIMKLB TMOD1 DACT3 RASD1 IRAG1 GDF6 PRMT6 ZNF33B HTR2B SAV1 FLT3LG SP110 IL18R1 GLCE NFKB2 CLDN23 DUSP5 CCDC88C GEM TRIM45 ZSWIM5 MRPS6 FOSL2 CCDC68 NPTX1 APOL4 DNAJC5 CALHM2 ZNF84 IFNGR2 GPCPD1 KAT14 PJA1 DBT SIRT6 ARRDC4 MPZL3 ID3 MTCL1 LRG1 PSMB10 SUPT20H KSR1 ASAP2 SHISAL1 TCEAL7 KCTD5 TRIP10 CCDC25 FSTL3 XRN1 PNRC1 TMEM204 TCF15 ZNF267 STARD10 CCDC112 ARHGEF28 UHRF1 NR5A2 JAK3 TNF MX1 MSH6 SAMD11 CNTNAP3C LRRC8C TRAF1 PAQR4 FBXO10 MBTD1 DIS3L MINDY1 TAF4B LYL1 SLC19A3 PLAGL2 IL7R UHRF2 PEX1 LCA5 CBX2 ZNF660 BEND3 GPATCH11 TMOD2 SBK3 TP53INP1 MLKL AMIGO2 SLC25A25 IL31RA DKK1 ELF4 GCOM1 STAT6 THNSL1 DYRK2 FANCM EVI2B APOL6 ORC5 CHRD PTGS2 CLDN1 MICB NET1 TENT5A KCTD8 SESN3 FGD4 ICE2 ZMAT3 METTL1 AKAP1 ARHGEF37 MEGF9 CYP26B1 WDFY4 HNMT RASSF9 TBC1D25 TMEM120A PTGR3 UPB1 MAPK14 SERPINA3 ARHGAP31 ZBTB37 GCH1 PRRG4 SERPINE2 KIRREL1 KIAA0586 B4GALT1 MEOX2 TRERF1 MYCL TNIP2 PDGFRA CSRNP1 PPP1R3B SERTAD1 TRIB1 ALKBH8 PLEKHF1 GJA4 ERG CYYR1 TNFAIP1 SWAP70 ATAD5 NEIL3 RND1 TRIM6 EID3 DIXDC1 SBF1 OTUB2 TCIM ZNF182 BCAT1 ITPKB ST8SIA4 LY75-CD302 NDST2 ZNF711 ZNF112 SLF1 PSMB9 S100A3 PML RNF125 AKAP9 CISH IER3 ANKLE2 NRARP AGAP9 TNS3 DYRK4 CENPQ RAB3IL1 LRRC20 STAT2 EVA1C PNN CEP126 DUSP8 CYTH1 SFMBT2 ADGRG6 MAP7D1 RELA TAP1 PTHLH OAS2 XPO4 MARCKS CMTR1 HINFP GNA11 ACHE CCL8 MR1 PTGIR PLA1A ARHGEF5 RAB35 SLC46A1 FAM50B EGFLAM FRMD3 SLC22A23 KLF4 ZMYND15 NOS3 RTL10 AKAP11 MAOA SUV39H2 EHD3 INSR CTDSP2 SLC15A3 ASF1A PDIK1L ABTB3 NYNRIN KIT ILKAP KBTBD3 SETDB2 ZC3HAV1L SMURF1 RMND1 MYCT1 IL1R1 ZNF443 RHEBL1 LONRF3 MARVELD2 FGFBP3 P2RX4 SMARCAD1 TSPAN14 HES4 DIPK2A TBC1D9 NFIA SLAIN1 MTX3 TFG GRPEL2 DOK5 PALM2AKAP2 AR ABHD10 ZNF215 CXCL16 RARA BAMBI CNTRL SAT1 NFKBIA BDNF HS3ST1 THBD NABP1 IVNS1ABP KCTD14 ITGA6 DTL SH2D3C APLN RARB NT5DC3 INAFM1 BBC3 CBX4 TTLL6 ABRAXAS1 PATL1 PLD6 ARL4C UGCG CD69 FZD2 NAMPT RNF168 NUDT12 ALOX5 ZC3HAV1 PPP2R5B GOT1 PIM1 TIMM21 SDC4 ICAM5 PCGF6 RTKN2 RRAD TMEM35A IL4I1 PANK1 SELENOM RAD17 PRRT3 NUAK2 OBSCN EGR1 CD38 ADD2 CEP192 GFOD1 TMED7-TICAM2 LAMB3 OARD1 LGALS3BP INTU IL32 ATP10A FILIP1 TSSC4 JCAD CRISPLD1 CX3CL1 PCMTD2 ZNF438 KLHL6 SPRY1 SHFL SLC16A13 CPOX BTN3A3 RHBDF2 RTP4 EHD1 NKX3-1 ETAA1 TMCC3 ZFP69 ST6GALNAC6 DRAM1 MCM10 IRF2BPL ITGA2 TMEM37 POLG2 GPC2 RAD50 SATB1 WDHD1 GPR37L1 OXER1 SLITRK4 PPP1R3C FBXO6 CEP290 USP44 SLX4IP PIK3IP1 TMEM150A TAMALIN MSX1 MAFF MFHAS1 NFATC3 PGD TRIM26 MEDAG ANKRD26 TIGD2 LIMK2 TNFRSF6B IRF6 GALNT15 CEP57 NFKBIB ARID4A TRAFD1 HOXA5 ZCCHC12 TBX19 SLC1A1 NFKBIZ ZNF512 FREM3 RANGAP1 USP13 SYDE2 FAM110A NOL6 PREX2 SQOR ISG15 ASPHD2 SSTR1 LRRC8D NCF4 FAM185A BAK1 C2CD4A HOXB9 PTCH2 BRI3BP SULT1A3 PLCL2 SLC2A13 B4GALT6 ATAD2 NR1D2 NOG POLR1F CCR10 CCDC15 GOLGA8N GBP5 TMEM170A LXN ATG4C C19orf12 SOAT1 ICAM4 FIGN EBI3 CCL20 HLA-DOB FAM171B PDE1C NUF2 AZIN2 P2RX7 LIN9 NOTCH2 KLF2 ZBTB14 PHACTR1 TET1 GDPD1 NR3C2 HLA-E HSPA4L RHOBTB1 MTARC1 ERRFI1 PITRM1 C2CD4B ANKS1A WNT9A GRAMD1A TMUB2 PLSCR1 ZNF891 TAP2 PHOSPHO1 C3 ZNF561 FAM222B NUB1 PRAG1 ARHGAP18 ZBTB25 LRCH2 BMP2 MCUB PPP1R18 CREM FBXL19 SUSD4 IFIT2 ODAD2 ZNF397 GDF5 CEP68 RPP25 ANKRD36B SLC16A6 KIF14 RFTN2 ZNF366 ARF3 ADAP1 LYST FURIN PCDH17 CASZ1 ZNF692 AP5B1 LMCD1 CD2AP AHNAK2 GSDMD BCL2A1 MAPKAPK2 SPOCD1 KIF19 EGLN1 USP18 BLOC1S5 POC5 BATF3 MERTK LIF CLCF1 ZBED8 RRAGC ZHX2 TRIB3 ACAD11 PDGFB MMP16 ZNF724 DCBLD2 TMT1A PTPN14 ICOSLG RIBC2 IRF8 DGKE WSCD1 DHFR2 PKIA ALDH1L2 CXCL8 OSMR INHBB ATP6V1B2 SECTM1 IL7 MID1IP1 FAM13A ADM2 TLE1 IFITM3 BATF2 XBP1 PI4KB ATF7IP F3 KLHDC8B PCED1B USP42 CTHRC1 PARP16 ZFP69B LOC102723996 SEMA6A EPB41L4B SH3RF3 GADD45G VASN HBEGF APOL2 BAG2 MLLT3 UTP25 GMFB TLL1 GTF2B FOSL1 RIGI DTX3L BRCA1 POLI TMTC4 BBS10 CNP BMPR1B ADPRH FES TRIL MRFAP1L2 PKIG KLRG1 S1PR4 RFTN1 TMEM62 TNFRSF1B ARID5A NFKBIE SLC45A3 ZNF285 TSNAX DMXL2 HMCES OASL NTN1 MRGPRX3 CDC6 PAXBP1 BRI3 APOBEC3F IER5 RNF114 MBNL1 NINL CCL1 ZFYVE9 FAM53B HLA-DRB1 E2F2 LRRCC1 MAP7D3 MYL4 RAB3D CREB3 NFIX SLC25A28 CCDC120 KCTD12 LIMS4 DOCK2 LRRC3 PUS7L TMEM140 VEGFC OGFR TNFRSF4 ZFP36 MT1X RHBDL3 UACA ACACB CXCL11 BIRC3 FLI1 PTPRE LITAF CXCL10 CEMIP2 GNA14 EPOP RAD18 ITPKC LMLN PRRX2 FOS OAF PKP2 STAT4 IL3RA IFI30 SOD3 IP6K1 MICALL1 BMF IL15RA BIN1 ART3 ABCG2 RNASEL ZFP36L2 KNTC1 KCNT2 SHC3 HRCT1 ZNF607 CD14 CSF3 GIMAP7 GASK1B HELLS DDX23 NYAP1 UNC5B CLEC2D NECAP2 JMJD6 ANO4 PPFIBP2 TTC8 TGIF2 EFNA5 STX3 THEMIS2 NCOA7 SMAD3 IL15 IFIH1 ERCC6 BIK DCAF17 CXCR4 INPP5D FZD8 CTNS SIX4 KIF17 GBP3 KLHL3 CUL4B CASP8AP2 CROT CXADR CLSPN N4BP3 UBD CCNE2 GRB14 ZNRF1 NEXN ORC2 MN1 FSBP PRICKLE3 CAVIN2 MCM8 CITED4 CDYL2 TFAP4 ATF5 S1PR2 TBX1 ZNF615 MAB21L2 NOX4 PTPN4 PSENEN SHPRH AMPH GLRB CARD8 SCARF1 PTCD2 SPHK1 GLIS3 ATOH8 OAZ3 SNN TENT5C PLEKHA4 HAPLN3 CCL7 GUCD1 ZNF528 DUSP4 SORBS2 PDZK1IP1 TNFAIP6 CXCL3 ENTREP3 XIRP1 RHOB ACSL5 AASDH ACKR3 TACC1 INTS2 TUBB2A SP140L FARP2 STK38L ACKR1 LGR4 ZNF365 TMEM245 ZFP36L1 LIPG NLRC3 ELK1 LACTB FHL2 CLIP2 LRIG1 SELE ELL STYK1 CEP152 CEACAM1 HES1 SLC7A2 TSPYL4 DIRAS3 ANGPT2 LAMA4 WDR3 CFAP54 CFLAR PER3 OLFM2 IDO1 FAM124B OAS3 TICAM1 BBS4 DOC2B SLC41A2 GNAI1 SLC66A2 OCLN BLOC1S3 LRRC4 DDI2 TRIM56 PPM1D PLEKHG2 SYBU CLASP2 MRPL32 DNPEP STX11 LONRF1 FOXF1 PPM1H ABCA1 ZSCAN26 LFNG NR2F2 CMPK2 INTS8 BDKRB2 TIFA NOS1AP PLAAT4 TMEM47 BCL2L10 EXO1 SNTB2 ZBTB26 WEE1 DNA2 NINJ1 MAPDA NOTCH1 SPRY2 RHOG TGFBR3 TSKU ITGBL1 PARP12 LRRK2 KLHL4 RASGRP1 DCAF12L1 MEIS1 MAX GADD45A PITPNC1 GFPT2 TVP23A CD274 SLC30A7 PYGO1 PPIF C1R HPDL PRMT9 STX5 BAALC ANKRD37 CSRP2 MEX3B EGR2 HK1 ZMYM2 GBP1 HOXA10 LRFN1 CSF1 ZNF25 PSPN EIF1 PIEZO1 UTY IL12A SOCS1 HLTF RNMT LRRC59 ATL1 ZNF83 RUNX1T1 HLA-A PSME1 CCM2L ADAMTS9 BICDL2 KIFC3 SLFN5 PRDM1 HOXB4 FZD4 PROX1 NUDT4 STEAP2 ARL4A OSGEPL1 TNFRSF9 LNX2 B4GALT5 PDGFRB SGPP2 KLF11 MMP25 ETS1 STAT5A VGLL3 HELZ2 CCDC125 IL18RAP HOXA3 ELK3 BAZ2A SHISA2 TMEM170B RELB PGPEP1 CTNNBL1 CDC40 MTUS1 SLC25A36 ZNF85 PGM2L1 SNX18 IFI35 ATP8B1 STON1 ZFP14 CCDC121 TRPC4 CAMK1D MMS22L PRIM2 SQSTM1 KCNS1 DOK3 ELL2 IRAK2 RNF24 RNF213 ZNF10 HMOX2 MAP3K4 NHLRC3 A2M RGS4 CAMKK1 STAP2 SIN3B AP5Z1 LRRC8B SC5D MALL PRICKLE1 NIBAN1 TBC1D10A NPAS2 FAM107A CSF2RB CBR3 ZNF280B CGAS TGFBRAP1 PFKFB3 MSRB1 CPNE8 DHX58 TESK2 DYRK3 DSCC1 MBLAC2 HSPA2 MYD88 IFIT3 CALHM6 HOXD8 TNFRSF1A MISO1 TEK DACH1 OR2I1 IGIP TBC1D22B CASP10 PLD1 KAZALD1 FZD5 UBE2L6 MAML3 TLR2 CARF SLC30A1 SYNE1 E2F8 LIMS1 DOHH ACTN1 CR1L PRKCH CYP2R1 AASDHPPT TRIM69 TMEM54 MYH10 B4GALNT3 ALG10B ORAI3 CCL5 ARRDC3 MGME1 PELI2 ZSWIM4 C5orf24 CHST15 PRICKLE2 LCP2 OPTN LTB LMBRD2 SALL2 VPS9D1 BCL7A SOX18 PRKCD MYO5C SFR1 OMA1 SERPINB2 GATA6 AQP3 PIGM SSH1 MAP2K6 ABHD16A DKK2 LMNB1 ZNF554 ADAMTS1 PDGFC IFT81 INKA1 FRMD6 PRKACB FGF16 SLC16A14 HGF TMEM106A ANXA2R P2RY6 KLHL8 DNAH5 SLC43A2 ZDBF2 ABHD15 TNFRSF11A TAPBP TDRD3 NAA16 DRC11 SYN1 NAV2 ADGRL2 CD200 PALMD GIMAP8 SYNM CXCL1 JUNB ACAN SULT1B1 IL1A PMAIP1 APOBEC3D SLC18A2 TMEM208 SV2A FAS ZBTB12 WDR76 RASSF2 SUPT5H ZKSCAN3 NOCT CNKSR3 PLAC8 GOLGA8R SLC5A3 RNF19B CD83 GAB3 CXCL12 TCF7 PRIM1 CLEC14A MGRN1 HOXA9 CFB PDGFRL NR1D1 RBM24 SOX12 TYMP USP3 DAPK3 FANCE CXCL9 TUBGCP5 TBCC NECTIN2 CCDC9B HMGCR RBL1 DNMBP PPP1R15A MCM6 CARD10 PI4K2A ZNF780B ANKRD50 NUP155 C1orf159 PTPN2 AMER1 DNAJB6 ATF3 NANS KIF12 HOXD1 LYPD5 TUBB2B LRIG3 CXCL2 LRRC70 ELFN1 TSC22D3 NUAK1 IKBKE VCAM1 TMEM150C MYOZ3 ANKRD36C ZBTB8A ITPRID2 TEAD4 IKZF4 RIN1 GPX8 APOL3 FAXDC2 OSBPL3 GPAT3 MSMO1 GLUD2 ADPRS CYP1A1 ATG101 ZNF792 PDE7B ACTA2 FPGT NPC1 HTR1D ATP2B1 HLA-B ZNF738 FBXL4 TSPAN12 GBP4 POLR2H IL6 RASSF5 HAAO ZNF449 C14orf132 CLIC2 SH2D4A LIAS THUMPD3 ASB13 CEMIP ACSM3 BMAL2 PKD2 ZNF367 ANGPTL1 STARD8 C2 DEPP1 TNFSF10 PSTPIP2 LHX6 ADAMTS4 LRP4 IRF2 PPFIA3 RASGRP3

Column: Table_6.xlsx-表达量分析表-Gene_name
Caption: in interferon-gamma-mediated signaling pathway, type I interferon signaling pathway, and inflammatory response (Figure 3B, **Supplementary Table 6**)  Click here for additional data file
Genes (1394): CDYL2 ATF3 AP5B1 EIF1 SEMA6A SYDE2 ANKRD36B NOL6 LRRC3 INPP5D PFKFB3 ZNF512 ZFYVE9 ZBTB8A RAD18 BLOC1S3 ADAMTS9 CSF3 SRL ANKS1A SECTM1 TRIM56 CTNNAL1 ZNF75D SNN FHL2 NFKBIE ARL4C MRTFA RNASEL SWAP70 IL4I1 ACKR1 EGLN1 TBC1D25 ZNF692 ARV1 ITGA2 CD274 ITGBL1 CEACAM1 NUF2 TTC8 GBP5 TAP2 KRT80 RMND1 SLC2A13 SCD5 EHHADH TIMP1 MSRB1 USP42 PJA1 CSRNP1 RAD50 CCR10 SLC41A2 NFATC3 S1PR4 CLIP2 NINL JUNB TNS3 NFKBIA ELL OMA1 SYNM IGIP STING1 LRFN1 GDF5 LRRC20 NPTX1 IL18RAP KLF4 SLF1 ADAMTS6 KLF11 PDGFC PPFIBP2 RAD17 MAPKAPK2 GLUD2 ADAMTS4 LGR4 DUSP4 LIMS1 CCDC121 SULT1B1 ZKSCAN7 CCDC9B OTUB2 SOX18 EVI2B AMIGO2 CCL5 KDR BDNF ETV7 PRAG1 NRARP MSX1 TBC1D22B LRRC8B SYNE3 TNFAIP1 HOXD8 PRICKLE2 PCED1B LIPG ZBTB26 NSD1 NR1D2 SCO2 IRF2BPL AASDH DOC2B ZFP69B PALM2AKAP2 CEP152 HOXA10 FIGN KLRG1 ICAM1 FAM161A DYRK2 HLA-B PPM1H CCM2L PRMT6 RIBC2 MYCT1 WASF3 LAMA4 TSNAX ATP6V1B2 HLA-E ZNF285 RIGI ANXA2R SHISAL1 LRIG1 STYK1 CD69 ADGRG6 C1S HEATR5B SBNO2 CYP1A1 RANGAP1 BATF3 RNF213 FAM50B BCAT1 SLC30A1 PARP12 CXCL11 IL32 ZDBF2 AMIGO1 SLC16A14 KCTD1 SLC4A7 IL1A HRCT1 KLF2 LTB MYD88 NFKBIB OARD1 ADD2 SMURF1 SELENOM CCNE2 STAT4 MSMO1 MYOZ3 GASK1B LCA5 ADGRL2 ARID5B FSTL4 TIFA HSPA4L DIS3L SESN3 FGD4 SDC4 TNIP2 DOCK2 NEXN OSMR AP1AR ANKLE2 NPAS2 SH3RF3 TNFRSF9 NFKB2 PPM1D ZFYVE26 NET1 UBE2L6 IFITM3 CD38 FZD2 SLC25A36 CBX4 MR1 GLRB UTP25 OCLN ZC3HAV1L FZR1 DRAM1 ADM2 CD14 ZNF367 RAB11FIP1 ADAT3 EEF1A2 PDGFB LYPD5 C1orf159 FAM222B TAMALIN PLEKHG2 HOXA9 BAALC FAM53B TENT5A PRRT3 THNSL1 CYTH1 OXER1 IDO1 HES4 TNFRSF4 WDFY4 DUSP5 LAP3 PANX1 PROX1 CTNS DKK1 AASDHPPT NUAK2 CNKSR3 CDC42EP2 FBXL19 BATF2 DTX3L INHBB CSF2RB HFE LXN ETAA1 MERTK APOBEC3D RARA GIMAP8 TMOD2 ZNF891 RNF114 LACTB SV2A RHBDF2 PRDM1 ICAM4 SH2D3C TMEM150C CMTR1 GOLGA8R CAMK1G APOL2 RTP4 CYYR1 RASGRP1 CCDC88C OGFR POC5 SYN1 RRAGC SETDB2 SORBS2 ICAM5 APOL1 MGME1 NFIA CCDC15 STX5 GSDMD SHFL ZNF280B KIF12 RASD1 TSKU SOAT1 WNT9A LITAF SP110 CENPQ DGKE BAMBI CD74 NANS IRAG1 PLA1A ATG101 BLOC1S5 PRRG4 VAMP5 PTCD2 NNMT NYAP1 DNAJB6 ITPKB DKK2 TMEM47 ZBTB37 B4GALNT3 GOT1 CFAP44 PDE3A TMCC2 MTARC1 ELK3 LGALS9 ZNRF1 OAF TMEM170B CFAP54 MSH6 GPAT3 FGFBP3 NCOA7 TRAF2 BBS10 SHPRH PTHLH IRAK2 SLC45A3 NOTCH2 ZNF561 SAMD11 BARD1 CMPK2 GRB14 PPP1R3B ARID4A DBT ZNF589 CYP26B1 ACACB RFTN1 POLR2H F2RL2 TLE1 ZNF366 TBC1D10A HLTF EHD3 PATL1 EID3 RNF141 RND1 HPDL BCL6 GNA11 TLL1 CUL4B USP51 C14orf132 NOG VEGFC GTPBP10 PPP1R3C PLSCR1 ZNF738 ACTN1 TRAF4 SERPINE2 BMPR1B ZGPAT LRRCC1 GJA4 EXO1 ZFP14 ILKAP LRRC8C CARD10 DSCC1 SNTB2 DCAF17 PPP2R5B PI4KB NCF4 XRN1 IER3 TMEM63B TAPBP SLC25A25 ZNF215 THBD SLC66A2 TMCC3 IFIT2 PTPN4 PCDH17 FIGNL2 UHRF2 CXCL10 UGCG P2RX7 PIK3IP1 MARCHF4 TMEM208 ZNF248 UBD STAT6 RIN1 MRPS6 ABCG2 SLC12A7 NOS3 CCL1 THUMPD3 IRF1 TNFRSF1B MCM8 RHEBL1 DTNBP1 STAT2 IL12A IL15RA PDE1C BICD1 CEP120 JMJD1C UBE2Z GADD45A ZNF182 SULT1A3 PIM1 DCAF12L1 INTS8 KIRREL1 HTR1D UACA CTNNBL1 TRIB1 GBP4 TUBB2B DIXDC1 SLC16A6 CAMKK1 FOSL1 RMI1 C3 NPC1 AKAP1 CXCL2 TET1 FGF16 SUSD4 FAT1 ATP8B1 CEP68 WDR76 MAP2K6 SMAD1 HMCES BMP2 RNF125 RHBDL3 DNAH5 GLIS3 ARHGEF37 ZNF528 IER5 CALHM5 CEP57 MEDAG TSPAN12 CLSPN PSTPIP2 TRAM1L1 DENND2D C2 FBXO6 ASAP2 PGPEP1 LMNB1 CCDC112 LHX6 APBA3 GDF6 RALGDS RASSF2 OSBPL3 SIDT2 PHOSPHO1 PPP1R18 PPIF CXCL12 ID3 HLA-DRB1 PML GCOM1 CNTRL HOXD1 DYRK4 LMLN TFAP4 ZKSCAN3 LBR PITRM1 TIGD2 MARCKS TSSC4 ANKRD36C TMED7-TICAM2 CEP290 MEX3B ABHD15 PPP1R15A TEAD4 NOS1AP JAG1 CEP126 ZNF641 HOXB9 HK1 MBNL1 RELB DMXL2 MLLT3 GNA14 FRMD6 PKD2 OLFM2 HSPA2 INTU NFIX NKX3-1 SLX4IP E2F8 PPFIA3 C2CD4B ACSM3 BICDL2 MYCL EVA1C GADD45G SLITRK4 JMJD6 HMOX2 TNFAIP8 PSMB9 TNFSF10 PARP16 ZNF365 GRAMD1A TRIM45 RELA TMEM140 RPP25 TBCC SHB CHST15 ACSL5 SLC2A6 PLAAT4 IFNGR2 C2CD4A NT5DC3 AGAP9 ST8SIA4 CCNJL MAB21L2 TMT1A DSN1 GOLGA8N RFTN2 TNFAIP6 PAXBP1 FAM124B ZNF724 KCNS1 F3 BAZ2A FOS TBX19 FOXF1 FBXO10 ZBTB25 NFKBIZ LONRF3 DACT1 SMARCAD1 TDRD3 TBC1D9 ARID5A LRP4 CYP2R1 P2RY6 TAF4B MGRN1 BIVM-ERCC5 LIMS4 MCM10 ZNF443 LYST P2RX4 CABLES1 FLT3LG KIT BDKRB2 RAB27A ERRFI1 IL6 INKA1 KIFC3 OR2I1 PTGIR CARD8 HTR1B DHX58 SLC18A2 MYZAP ZGRF1 TRIB3 ZNF267 EPM2AIP1 DTL MMP16 TFG CROT MEGF9 MICALL1 ANGPTL1 PIGM KCTD14 GLCE MYO5C OSBPL7 AMPH WDHD1 GDPD1 TNFRSF25 CCDC25 PDZK1IP1 ZCCHC12 MTX3 FES ADAMTSL1 ZSWIM4 DIRAS3 FAM110A ALDH1L2 BCL2A1 HOXB4 KCTD8 KLHL8 SUPT5H MAFF ANGPT2 BMF ITPRID2 SLFN5 LYL1 BTN3A3 PRICKLE1 FAM171B ARHGAP31 IFIT3 CXCL3 TMEM170A TRPC4 S1PR2 TCF15 FJX1 CNDP2 LCP2 CR1L PLD6 FZD4 TSPAN14 LIMK2 BRI3 MMP25 IL7R PDGFRL RGS4 NUDT4 PTCH2 ORAI3 CAMK1D ZNF766 PLD1 ELL2 GFOD1 HOXA3 TESK2 SLC16A13 TRAFD1 SH2D4A ERCC6 AKAP9 PLAC8 HSPB8 ERG MAP7D1 MLH3 RRAD ZC3H12A IRF5 HOXA11 USP13 STARD10 CALHM2 SIX4 PKP2 TMEM62 DEPP1 CRISPLD1 MTIF2 IL18R1 ADAP1 IL1R1 TRERF1 PSMB8 NFKB1 PMAIP1 SLC19A3 ARHGAP6 EPB41L4B KIF19 TCEAL7 CASZ1 BMAL2 RUNX1T1 ISG15 KCTD5 NECTIN2 ZFP30 ZBTB14 TP53INP1 WDR3 IL10RA XPO4 SBF1 GATA6 L3MBTL3 KNTC1 BIRC3 GEM ABHD10 TACC1 ACVR1B KAZALD1 ICOSLG CCL8 ZBTB17 GPC2 PTER CNP RDH10 N4BP3 TNF ZNF438 CLCF1 NOCT TRIM21 ATF7IP FZD8 TMTC4 NHLRC3 TGFBR3 KBTBD7 NRSN2 PCDHAC2 PSENEN DNA2 TICAM1 NAV2 CPOX TNFRSF21 KSR1 MRGPRX3 IP6K1 EGFLAM CD83 ART3 CEP192 TMUB2 AP5Z1 OAS2 ICE2 GIMAP7 FURIN MIIP GCH1 IL7 KLHL6 CISH OBSCN MICB LRCH2 CASP10 NAA16 ZNF607 HNMT ITGA6 CREB3 MALL DHFR2 AR SOCS1 NDST2 SLC5A3 ZMYND15 FBXL4 ZMAT1 ZHX2 TRUB1 SSH1 ATAD5 ASB13 HBEGF HES1 PLEKHA4 ADPRS SYBU APOL6 SLC1A1 POLR1F LIMD2 NTN1 SQSTM1 LAMB3 ADPRH ZNF816 ZMAT3 INSR ZNF507 ZSWIM5 PLEKHF1 HS3ST1 CAVIN2 POLI ZNF10 GMFB ZNF33B ZNF83 STX11 PRIM1 DDX23 CENPI CBX2 RNMT B4GALT1 BRCA1 MAPK14 GBP2 FRMD3 DAPK3 TUBGCP5 KBTBD3 CLIC2 POLR3B NUP155 SOX4 BIK THEMIS2 CCDC68 ASPHD2 ITPKC ZNF780B FPGT MMS22L RASSF9 TCF7 VPS9D1 ABCA1 DIPK2A ATP10A LRRC4 NOTCH1 DCBLD2 CEMIP2 HGF CXCL9 HTR2B BEND3 FOSL2 ST6GALNAC6 CHRD NUAK1 NR2F2 MT1X ODAD2 MTUS1 PEX1 SPAG6 IFNAR2 ABTB3 SOD3 RBM24 PDE7B TSC22D3 KLHL3 NUB1 MAML3 DOK5 PIEZO1 STON1 DOHH PNRC1 TRAF1 VGLL3 SCARF1 SKP2 PDIK1L IKZF4 TRIM69 MCUB WWTR1 ELF4 MTCL1 NR1D1 SOX12 NECAP2 ZNF449 TUBB2A CCDC125 FILIP1 CCN2 FREM3 ZNF300 SQOR ZNF85 JCAD CASP8AP2 FAM107A MINDY1 TMBIM1 PAQR4 RFK ASF1A HAAO LMCD1 SBK3 STK38L FAM185A ENTREP3 RAB35 XIRP1 STEAP2 RNF24 ETS1 RASSF1 E2F2 LIN9 CDCA7 CALHM6 SUV39H2 UHRF1 INTS2 IRF6 KIAA0586 SLAIN1 CD2AP ATP2B1 NABP1 PGD LYVE1 MARVELD2 BBC3 HOXA5 ANKRD26 PYGO1 ZNF660 TIMM21 CTDSP2 AK4 SPOCD1 CFB ZNF397 FSTL3 PRIM2 ZNF552 CSRP2 SSTR1 TMEM106A TMEM154 MYL4 AKAP11 MX1 S100A3 NLRC3 BCL7A SFR1 METTL1 ACKR3 PRKCH SNX18 TMEM204 ZNF615 RRM1 ZSCAN26 C19orf12 MBTD1 MAP7D3 OPTN B4GALT6 PTPN2 TMEM120A GPCPD1 ARHGEF5 EGR1 SPRY1 CRYZ UNC5B LRRK2 CXCL8 CEBPD CTDSPL SLC30A7 ABRAXAS1 SLC7A2 FARP2 HELLS SC5D RARB NIBAN1 TBX1 VASN TRIM6 SP140L SPHK1 CDC40 RPS10-NUDT3 RASSF5 MEOX2 ANKRD37 PRICKLE3 SGPP2 RAB3IL1 BBS4 ZBED8 PTAFR ORC5 IKBKE INAFM1 KITLG USHBP1 WSCD1 CLEC14A APOL3 PUS7L IFI30 IL3RA IFI35 RBL1 PCGF6 ORC2 RASGRP3 PALMD ARL4A GPATCH11 MRPL32 LY75-CD302 TRIM59 LIAS TNFSF15 SIN3B OAZ3 ZNF711 TVP23A BCL3 ARHGAP18 GALNT15 TMEM35A MBLAC2 ATL1 ZFP36 ATAD2 TGIF2 ZC3HAV1 CXADR ZC3H7B GTF2B TMEM37 OSGEPL1 PGF DRC11 PLCL2 ALKBH8 CXCR4 CHST6 ARRDC4 PREX2 MAX RTL10 NOX4 TSHZ1 ZFP36L1 MPZL3 HLA-A UPB1 KCTD12 XBP1 STAT5A PTGS2 NR5A2 ELFN1 TTLL6 SFMBT2 XRCC2 GBP1 CX3CL1 RIMKLB SERTAD1 NEIL3 SOD2 TM4SF18 GPSM2 ALOX5 SATB1 IRF2 TRIM26 MCM6 PCMTD2 TMOD1 WEE1 ACAN RAB3D USP44 NADK2 GBP3 POLG2 FSBP TSPYL4 HAPLN3 SNRK PELI2 FZD5 PTPN14 INPP1 DACT3 CDC6 HLA-F KDSR GPX8 CLDN23 ATOH8 EFNA5 PTGR3 ZFP36L2 ROR1 GUCD1 ZFP69 NINJ1 SUPT20H RNF168 A2M MN1 LMBRD2 BRI3BP ATM TMEM150A SLC46A1 MAP3K4 LRG1 MICOS10-NBL1 TMEM245 PI4K2A SLC15A3 ZNF25 CLASP2 CD40 AHNAK2 C5orf24 AZIN2 PRKCD ALG10B CCL7 APOL4 OASL JAK3 STX3 STARD8 USP3 APLN CSF1 MED15 MEIS1 TGFBRAP1 NEURL3 MAP3K8 DNPEP KLHDC8B SHROOM2 KLRD1 IGFBP1 RNF19B AMER1 PRRX2 CXCL5 CXCL16 TMEM54 TNFRSF11A ANKRD50 LGALS3BP CEMIP RAB30 OAS3 ANO4 RHOBTB1 C1R CCL2 DACH1 CCDC120 PITPNC1 KIF14 APOBEC3F THSD1 KIF17 CLEC2D TCIM DUSP8 C1QL4 SALL2 MISO1 MFHAS1 LNX2 ZNF554 PRMT9 TEK ACAD11 FANCM ARF3 TNFRSF1A RHOG APOBEC3G HELZ2 DNAJC5 CBR3 SH3D19 RGS2 HMGCR FLI1 TMEM158 LONRF1 SYNE1 PGM2L1 BAK1 ZBTB12 ATF5 VCAM1 BIN1 TENT5C PKIA SIRT6 PDGFRB CH25H IL31RA LRRC70 IRF8 BCL2L10 ACTA2 GRPEL2 TCHH PANK1 PSMB10 IFT81 TLR2 SLC43A2 ELK1 FAM169A DDI2 RUNX3 SERPINA3 NYNRIN MEX3A ZNF112 IFIH1 SPRY2 IRF7 RELL1 ZNF30 TRAF3IP2 ZNF84 PRKACB TAP1 LRIG3 PDGFRA IVNS1ABP FAS CFLAR TNFRSF6B ARRDC3 ZMYM2 TYMP HLA-DOB RTKN2 SERPINB2 ADAMTS1 KAT14 LIF CD200 GFPT2 ZNF792 GAB3 PSPN DNMBP H2AC19 SHISA2 STAP2 EPOP EBI3 LFNG SLC22A23 LRRC8D CTHRC1 ZNF93 DYRK3 IL15 PER3 RHOB CXCL1 SLC25A28 NR3C2 PLAGL2 USP18 DOK3 GPR37L1 FAM13A NUDT12 CITED4 SAT1 KLHL4 UTY KCNT2 SAV1 SHC3 CLDN1 BAG2 FAXDC2 CARF RBM4 ARHGAP28 ABHD16A TNIP3 AQP3 HINFP MYH10 GMPPB EGR2 CGAS TRIP10 SERPING1 ATG4C MAOA EHD1 MLKL MID1IP1 ACHE TRIL SELE CEBPB CCL20 PHACTR1 FANCE TCAF2 NAMPT CREM PNN ARHGEF28 CLEC1A IFT88 CPNE8 PDGFD NRK PSME1 BACH2 B4GALT5 LRRC59 PTPRE GNAI1 PKIG MAPDA SMAD3

Column: DataSheet_1.docx-0-Gene_name
Caption: Fisher Scientific was used for qRT-PCR. The detailed sequences of primers were listed in **Supplementary Table 1**  Click here for additional data file
Genes (7): CCL2 ICAM1 IL6 SELE VCAM1 CXCL8 TF
